Gene lists read by software from the paper's tables and supplementary files (Rummagene). Names were converted to human gene symbols, whatever the organism studied; row order is not kept.

Genes (717): HDAC1, FTH1, MYL6, RAB25, DPF1, NSG1, E2F7, JUND, ZBTB11, MEA1, OCIAD2, SVIL, DLX5, TMEM109, MAMSTR, HNRNPD, PHF19, UBA52, UBE2E1, FBXO5, TMEM97, TMEM176B, EMP3, SEC62, DBI, DAAM1, EPB41L3, MT-CO3, DUSP26, GNAS, SH3BGRL3, CHAF1A, PRIM2, ANP32B, SERINC2, HMGB2, CALML5, TUBA4A, FEN1, BLOC1S2, MEIOB, PMAIP1, MRPL46, LRRC4C, SLC25A19, ADGRG1, FXYD6, COL8A1, STOML2, MRPL21, UCK1, KAZN, PCDH11X, CAMK2N1, NECTIN1, PJA2, RNF126, TPM1, ELP4, STAG1, MLF1, AKAP9, SAE1, RTN4, LPL, PHB2, RAB7A, PCOLCE2, ELAVL4, TRMT9B, RACK1, NPM1, GNAZ, PITX1, CRIP1, DTNA, PALLD, COX5A, ABLIM1, DOK6, ELOF1, RB1CC1, LONP1, FAM24B, EEF1B2, ZBTB20, NRGN, LARS1, RANBP1, GINS1, NRXN3, COX7C, MT2A, AOPEP, RRM2, TUBA1B, KIDINS220, TDRD3, ZNF148, PET100, HUNK, ZMAT4, MRPL57, RPS6KB2, BTG3, DDT, EXOSC3, PHF3, NDUFA6, MAGEA4, ESD, AKR1B1, PLEKHJ1, SELENOF, CCDC91, EPCAM, RPS27A, RFC3, CLTB, MAP1B, TUBB4B, HLTF, S100A2, STMN1, CLDN5, JPT1, PURA, CAMK4, FRMD3, NFAT5, SF3A2, SUDS3, KCNAB3, CNBP, DCK, CENPH, CCNB1IP1, MTMR14, NT5M, PPP2CA, RPS23, NGLY1, B2M, SMYD3, UCP2, PTBP2, SLC4A7, GPX4, ITM2B, MATR3, TRMT112, DACH1, METTL6, RPL5, EEF1A1, SPRR1A, MCM3, GSTP1, RIBC2, PCLAF, ZCCHC17, APBB2, CHCHD2, IGSF9, TCEAL2, CNOT10, UBE2E3, ITGAE, SH3PXD2A, ANO5, TPT1, VGLL4, RAB5A, RPL32, PSMC3IP, SURF1, LARP6, NPTXR, MRPS18B, SNX2, H2BC12, TMEM43, IAH1, LIME1, HIF1A, CCNE2, HSPB8, AKIP1, ZNF232, KCNH8, MTCH1, SOX15, SEC13, NASP, AZI2, THSD7B, CD24, KCTD9, SELENOM, H2AX, ASRGL1, ISOC2, RPL37, NEGR1, MBD3, HILPDA, MYO1B, STRN3, ASF1B, MYBL2, RIPPLY3, PIN1, PEG3, YWHAH, RBM27, CLSPN, WDR54, TUBB3, ARRDC4, NXPH4, COX17, BRK1, SNRPD2, MTF2, PSIP1, KCNK12, CSRP2, SEMA3E, BAG1, VKORC1, RPL35A, TUBG1, CSRP1, MRPL20, KRT8, ITPR3, EBF1, ARPC1B, SCCPDH, NOXO1, ADGRB3, RNF212, EIF3E, EIF3M, PPIF, TRPT1, CORO1C, CASP6, ARF5, TSPAN13, SPMIP6, THYN1, RPA2, CDC45, SAC3D1, NOTCH4, FGFR1OP2, DDAH2, UCHL1, CHST9, TFAP2A, FAM241B, BLVRA, ETNK1, CALML3, ARPC4, SIVA1, RARB, MIS18A, TUBA1A, LSM3, GYPC, TAC3, PIP5K1C, CUTA, FANCI, LTBP3, BBLN, EIF2A, EMX2, PHGDH, TCF19, ARPC1A, CEP70, TLX3, CA9, SLC2A1, LRPAP1, FGF12, ATP5ME, KRT18, TAMALIN, OXSM, COPB2, FN3KRP, PRDX2, SOX11, TOR3A, U2SURP, ZWINT, CENPK, UBE2D2, HSBP1, MCC, RHBDL3, CLDN3, RPS14, LOC102724594, TEDC2, PLP2, RPL21, TSPAN2, RPS19, DMC1, AHDC1, FSCN1, HES4, MELK, AQP3, LSM8, ITPKA, RGS10, VDAC1, FAM162A, TRIM47, MYH9, HES6, ARID1B, HMGA1, MARCHF1, TAF7, BCAR1, PDXP, ENHO, UBE2B, ATAD3A, YEATS4, PLEKHO1, ADGRL3, TMEM14B, RPL7, DSTN, NCS1, RPL23, DHX36, IGF1R, RHEB, ABRACL, WDR76, DNAJC15, STAT1, SYT14, HLA-A, UHRF1, GNG3, LRRC8A, STON2, ERGIC2, ATOX1, CD163L1, TRIOBP, SRSF9, CNTNAP2, NIM1K, RPS8, RPL18, MELTF, RNF7, PANK3, EIF3J, MTRFR, DTYMK, ARPC5, UQCR11, CDK1, ZNF326, RYK, PPM1G, RASIP1, KRT5, GPX2, TADA3, RPL24, HDGFL3, MFSD2A, GAD2, NSMCE4A, DEMA1, TOMM20, ACTB, DRGX, ITGB1BP1, PNKD, HLA-E, SHISAL2B, PKIB, ERC1, TES, FAM114A1, NGB, SNRPF, RBBP8, RPS15A, INA, NUDT5, GPN3, RBFOX1, PTMA, SERF2, GABRB3, RPS27, HYI, FSD1, NAGK, RNASEH2A, MRPS18C, AKR7A2, CD320, TNFAIP2, SRP14, ENO1, NDFIP1, KDM5A, DUT, WDR1, DHFR, RCN2, PGAM1, RPA3, CNOT6, HMGN1, MCAM, GSTO2, CXCR4, GCHFR, NHERF2, EEIG1, NOL3, NUP88, RHOC, INO80E, FGF9, SENP6, FXR1, RPL4, MPPED2, CBR3, TCEA3, JARID2, CDCA7L, PPP1R14C, KLK11, SAP25, TMEM106C, SCAND1, SAP18, ALDH3A2, STX1A, PLEKHA5, TOP2B, DAD1, CENPU, RTN3, ATP6V0B, RP9, RABL6, VPS29, RAD18, CKB, FHL2, RPL39, ENAH, TLE5, PEBP1, FARSA, LSM4, PAWR, REEP5, TENT5A, HAUS1, TAGLN2, P4HB, PRXL2A, DGCR6L, SSRP1, SLIT3, THUMPD3, MT-CO1, ANXA5, TMEM108, NXT1, RPS29, RFC2, S100A6, RPL15, CRLF1, CMTM6, ATG101, SESN3, PSMG3, TNIK, BAIAP2L1, C6orf141, ST3GAL4, DYNLT2B, MAD2L2, MAP2K3, RPL13, CFL1, KDM5B, LRRN1, PTN, CNR1, CDK2AP1, CREBBP, COMMD4, ZBED11, NPB, LSM6, CDKAL1, PFN1, LSR, ATP5MF, HNRNPH1, PDLIM1, SLBP, UFD1, EMP2, MRPL11, SMC3, ARID4B, AURKAIP1, NUSAP1, ASH1L, FNBP4, TPM4, PRTFDC1, ROBO1, HSD17B11, PANK2, SELENOT, TMOD2, ST8SIA2, NME4, LRRTM4, MT-CO2, ECHS1, FEV, CASP2, H2AJ, LGALS3, SAMD14, CDKN2A, DNAJC9, SEPTIN11, ADGRV1, MYO6, GABARAPL2, HPCA, RPAIN, PERP, KPNA5, CMC1, TP53I13, POLR2J, CDK4, RPS18, TK1, KRT17, CCK, MYO3A, ATP6V0E1, RAD51, SLC25A36, CCNL1, TSPAN3, SUMO2, SNX3, GLRX3, ADIRF, PPP1CB, CENPS, SYNE2, PXMP2, MFNG, DPP10, CLDN4, MYO1E, CCT3, PDCD6IP, CLIC1, EIF1AY, KLHDC8A, CGAS, TCF3, NOVA1, MICOS13, TAB2, CALM1, GTF2A2, C1orf122, EMC3, STX2, CSNK1A1, H2AZ1, PRKDC, NRN1, CNIH2, FERMT3, TNC, SNRNP40, SKP1, KLF4, MRPS21, PKM, RAB34, HLA-B, PLPP2, TBC1D5, EIF4A3, SH3GLB2, UBAC1, PPIL4, ZNF428, DYNC2I2, XRN1, PDLIM3, CD44, FKBP4, PSMC5, LARP1, CREBRF, PSMB8, PNISR, GNAO1, HINT2, PCNA, DCP2, SCG3, TMEM165, NDUFB2, SERP1, RPL29, RBX1, PHLDB1, PSMD14, CDCA4, ATP5F1D, ARPC3, MAPK7, TLE1, NHERF1, CDC6, MTDH, CRABP1, TNNT1, USP1, CTSZ, CENPV, GGCT, SRR, KMT5B, IDH2, HLA-C, STMN2, BRME1, HNRNPF, EIF4A2, ST13, RPS12, S100A10, CSMD2, CENPM, CNPY1, VHL, SLC29A1, SAP30, SNRPD3, KLF3, NDUFS8, SORCS1, NDUFA11, SMARCB1, CRYBA2, DYNC1LI1, RPL30, PPP1R2, RCOR2, ST6GALNAC2, STARD10, NEUROD6, NFIA, FBRSL1, RSRC1, ETV6, EIF3H, ADAMTS7, LOC728392, HMGN2, ANKRD65, CYFIP1, KRT7, MICAL2, GSN, SETD5, CIRBP, KIF5B, PAIP2, SEMA3C, PUSL1, AP4M1, ARPC5L, G3BP1, ABLIM2, PHOX2A, PRAME, ARHGEF19
Column: 41388_2025_3608_MOESM5_ESM.xlsx-Table_3-Supplemental_Table_S3_Differentially_expressed_genes_between_interfollicular_and_follicular_infundibulum_epiMCC

Genes (135): GLI2, SMARCB1, NR2C1, JUN, ESR2, GATA3, HINFP, HLF, PPARA, SOX10, CEBPE, PBRM1, BHLHA15, LHX3, POU4F2, HLX, PRDM2, MTF1, NCOA3, TFAP2C, NR1I3, FOXM1, TFDP1, DNMT3B, E2F4, TFDP2, GLI1, ZIC2, THAP11, ASCL1, SMARCA1, DMAP1, BTG2, SREBF1, MEOX2, E2F5, ZNF395, ZIC1, ARID4A, FOXJ1, KAT6A, NR4A1, NONO, ELK4, SMAD4, LEF1, AR, MLX, MECP2, HMGB2, PML, KLF15, TRERF1, ESR1, HOXB1, GRHL2, TADA2A, SRF, APEX1, POU2F1, E2F2, MAX, BCL11A, SOX17, LMO4, TBPL2, PAX7, ZNF300, NFIC, ELF4, ASCL2, SP3, HOXA5, TP63, KLF6, ESRRA, FEV, GCM1, BRCA1, SMARCA4, HR, SOX11, ZBTB14, EP300, BATF, SMARCA5, NR4A3, KDM5A, KLF12, NR1H2, ATF3, TP73, YBX3, HIPK2, HOXB2, RXRB, ZNF362, E2F3, ZNF699, ETV5, HOXC8, MEIS2, CUX1, BHLHE40, ARID3A, ELF3, MEOX1, MLXIP, ZKSCAN7, NR3C1, DNMT1, MAFA, EOMES, SFPQ, RARB, IRF8, MYOG, NRF1, KAT6B, ARNT, MYCN, E2F1, POU4F3, PPARGC1A, HIF1A, ZMYND8, LRRFIP1, SSRP1, FOXN1, TBX18, AHR, BHLHE41, SP1, PROX1, NFX1
Column: 41388_2025_3608_MOESM6_ESM.xlsx-Table_4-Supplemental_Table_S4_Differential_analysis_result_of_135_transcriptional_regulons_with_significant_differential_activities

Paper: PMC12623243
